Paper: PMC12101446
Source: Rummagene, which extracts columns of genes from supplementary tables. Genes are given as human symbols even where the study used another organism, and not in the table's order.

Column: peerj-13-19337-s004.docx-0-Gene
Genes (9): GZMH FTL KLF2 AHSA1 CDKN2D GAPDH RGS2 PTP4A2 UBE2F
